Paper: PMC5583257
Source: Rummagene, which extracts columns of genes from supplementary tables. Genes are given as human symbols even where the study used another organism, and not in the table's order.

Column: 41598_2017_Article_9449.nxml--Name
Caption: properties, transcription factors were identified27 among the genes in clusters 3 and 5 (Table **1**)  Transcription factors expressed in cells in clusters 3 and 5Transcription factors in cluster 3FOSFOSBTBPHMGB3RFX5HLXEGR1PPARGTranscription factors in cluster 5FOXD1TULP4ATF4NFE2L1ZFHX3ID3ID2ATOH8CREB3L2SOX4ZNF197
Genes (19): PPARG, ZFHX3, HLX, NFE2L1, ATOH8, FOSB, ATF4, TULP4, RFX5, FOXD1, CREB3L2, ID3, ZNF197, SOX4, HMGB3, ID2, EGR1, FOS, TBP
